Paper: PMC12465652
Source: Rummagene, which extracts columns of genes from supplementary tables. Genes are given as human symbols even where the study used another organism, and not in the table's order.

Column: 12903_2025_Article_6843.nxml-Table_1-Genes
Genes (16): GAPDH FCGR2B NOD2 NCCRP1 TNF HSPA5 RASGRF1 THBS1 DDIT3 PIK3R1 PMAIP1 CASP12 ATP2A3 THBS4 RCN3 STC2
